Paper: PMC8371080
Source: Rummagene, which extracts columns of genes from supplementary tables. Genes are given as human symbols even where the study used another organism, and not in the table's order.

Column: 41598_2021_96300_MOESM2_ESM.xlsx-Sheet1-Supplementary_Table_3_Remission_signature_genes_in_CD4_T_cells_and_CD8_T_cells
Caption: captured informative genes from our data. In addition, 9 (e.g., MST1, ASB2, SULT2B1, and SOC**S3**)  Supplementary Information 2
Genes (30): NAV2, RNF39, SOCS3, PSAT1, CLCN1, IL13, KLF4, TREX2, RNF17, SLC36A3, CACNA2D4, CABP4, MXI1, NUDT2, NIM1K, IQGAP3, CRLF2, MST1, SULT2B1, ABHD11, ID1, KCNK1, ASB2, CYB5D2, MMP16, DOK3, CDO1, LPO, ATP6V1G3, CPT1B
